Paper: PMC12824169 (part 4 of 4)
Source: Rummagene, which extracts columns of genes from supplementary tables. Genes are given as human symbols even where the study used another organism, and not in the table's order.

Column: 41598_2025_32503_MOESM3_ESM.xlsx-HepG2-Unnamed_1
Genes (200): ABHD3, ABHD4, ABHD5, ABHD8, ACP6, ACSL1, AGMO, AGPAT1, AGPAT2, AGPAT3, AGPAT4, AGPAT5, AJUBA, ALOX15, APOA1, APOA2, ATG14, ATM, AWAT2, BECN1, BMX, BPNT1, CDIPT, CDS1, CDS2, CEPT1, CHAT, CHKA, CHKB, CHPT1, CLN3, CRLS1, CWH43, DAGLA, DAGLB, DGAT1, DGAT2, DGAT2L6, DGKA, DGKB, DGKD, DGKE, DGKG, DGKH, DGKI, DGKK, DGKQ, DGKZ, DPM1, DPM2, DPM3, EFR3A, EFR3B, ETNK1, ETNK2, FABP5, FAR1, FIG4, GK, GNPAT, GPAA1, GPAT2, HDHD5, IMPA1, IMPA2, INPP1, INPP4A, INPP4B, INPP5D, INPP5E, INPP5F, INPP5J, INPP5K, INPPL1, IP6K1, IP6K2, IP6K3, ITPKA, ITPKB, ITPKC, LCAT, LCLAT1, LIPH, LIPI, LPCAT1, LPCAT2, LPCAT3, LPCAT4, LPGAT1, LPIN1, LPIN2, LPIN3, MBOAT7, MFSD2A, MOGAT1, MOGAT2, MOGAT3, MPPE1, MTM1, MTMR1, MTMR14, MTMR2, MTMR3, MTMR4, MTMR6, MTMR7, OCRL, PCK1, PCK2, PCYT1A, PCYT1B, PCYT2, PEMT, PGAP1, PGAP2, PGAP3, PGAP4, PGS1, PI4K2A, PI4K2B, PI4KA, PI4KB, PIGA, PIGB, PIGC, PIGF, PIGG, PIGH, PIGK, PIGL, PIGM, PIGN, PIGO, PIGP, PIGQ, PIGS, PIGT, PIGU, PIGV, PIGW, PIGX, PIGY, PIGZ, PIK3C2A, PIK3C2B, PIK3C2G, PIK3C3, PIK3CA, PIK3CB, PIK3CD, PIK3CG, PIK3R1, PIK3R3, PIK3R4, PIKFYVE, PIP4K2A, PIP4K2B, PIP4K2C, PIP5K1A, PIP5K1B, PIP5K1C, PIP5KL1, PISD, PITPNM1, PITPNM2, PITPNM3, PLA2G15, PLA2G4A, PLA2G4C, PLCE1, PLCG2, PLD1, PLD2, PLSCR1, PNPLA2, PNPLA3, PTDSS1, PTDSS2, PTEN, PTPMT1, PTPRQ, SACM1L, SH3GLB1, SH3YL1, SLC30A5, SLC44A1, SLC44A2, SLC44A3, SLC44A4, SLC44A5, SMG1, SYNJ1, SYNJ2, TAMM41, TMEM150A, TMEM68, TPTE2, TTC7B, UVRAG, VAC14

Column: 41598_2025_32503_MOESM3_ESM.xlsx-HepG2-Unnamed_8
Genes (34): ACSL1, BECN1, BPNT1, BPNT2, CHPT1, DAGLA, DPM1, ETNK1, GK, GPAT3, IMPA1, INPP1, INPP5E, LPCAT4, LPGAT1, MTMR3, MTMR4, MTMR6, PCK2, PI4K2A, PIGA, PIGB, PIGL, PIGP, PIGW, PIK3CB, PIP4K2B, PIP4K2C, PISD, SELENOI, SH3GLB1, SLC30A5, SLC44A1, TMEM150A

Column: 41598_2025_32503_MOESM3_ESM.xlsx-HepG2-Unnamed_9
Genes (31): ACSL1, BECN1, BPNT1, CHPT1, DAGLA, DPM1, ETNK1, GK, IMPA1, INPP1, INPP5E, LPCAT4, LPGAT1, MTMR3, MTMR4, MTMR6, PCK2, PI4K2A, PIGA, PIGB, PIGL, PIGP, PIGW, PIK3CB, PIP4K2B, PIP4K2C, PISD, SH3GLB1, SLC30A5, SLC44A1, TMEM150A

Column: 41598_2025_32503_MOESM3_ESM.xlsx-HepG2-Unnamed_14
Genes (35): AGPAT1, AGPAT2, AGPAT3, AGPAT5, APOA1, APOA2, CDS1, CEPT1, CLN3, DGAT1, DGAT2, DPM3, ETNK2, GNPAT, GPAM, GPAT4, INPP5D, LPCAT1, LPIN3, MBOAT7, MOGAT2, MOGAT3, PCYT1B, PCYT2, PGAP1, PIGQ, PIGT, PIGX, PIGZ, PIK3R4, PITPNM2, PLA2G15, PLD1, PNPLA3, SLC44A4

Column: 41598_2025_32503_MOESM3_ESM.xlsx-HepG2-Unnamed_15
Genes (33): AGPAT1, AGPAT2, AGPAT3, AGPAT5, APOA1, APOA2, CDS1, CEPT1, CLN3, DGAT1, DGAT2, DPM3, ETNK2, GNPAT, INPP5D, LPCAT1, LPIN3, MBOAT7, MOGAT2, MOGAT3, PCYT1B, PCYT2, PGAP1, PIGQ, PIGT, PIGX, PIGZ, PIK3R4, PITPNM2, PLA2G15, PLD1, PNPLA3, SLC44A4

Column: 41598_2025_32503_MOESM3_ESM.xlsx-GO_gene_list-List_of_glycerolipid_biosynthetic_genes_GO_0045017
Genes (208): ABHD3, ABHD4, ABHD5, ABHD8, ACP6, ACSL1, AGMO, AGPAT1, AGPAT2, AGPAT3, AGPAT4, AGPAT5, AJUBA, ALOX15, APOA1, APOA2, ATG14, ATM, AWAT2, BECN1, BMX, BPNT1, BPNT2, CDIPT, CDS1, CDS2, CEPT1, CHAT, CHKA, CHKB, CHPT1, CLN3, CRLS1, CWH43, DAGLA, DAGLB, DGAT1, DGAT2, DGAT2L6, DGKA, DGKB, DGKD, DGKE, DGKG, DGKH, DGKI, DGKK, DGKQ, DGKZ, DPM1, DPM2, DPM3, EFR3A, EFR3B, ETNK1, ETNK2, FABP5, FAR1, FIG4, GK, GNPAT, GPAA1, GPAM, GPAT2, GPAT3, GPAT4, HDHD5, HYCC1, HYCC2, IMPA1, IMPA2, INPP1, INPP4A, INPP4B, INPP5D, INPP5E, INPP5F, INPP5J, INPP5K, INPPL1, IP6K1, IP6K2, IP6K3, ITPKA, ITPKB, ITPKC, LCAT, LCLAT1, LIPH, LIPI, LPCAT1, LPCAT2, LPCAT3, LPCAT4, LPGAT1, LPIN1, LPIN2, LPIN3, MBOAT7, MFSD2A, MOGAT1, MOGAT2, MOGAT3, MPPE1, MTM1, MTMR1, MTMR14, MTMR2, MTMR3, MTMR4, MTMR6, MTMR7, OCRL, PCK1, PCK2, PCYT1A, PCYT1B, PCYT2, PEMT, PGAP1, PGAP2, PGAP3, PGAP4, PGS1, PI4K2A, PI4K2B, PI4KA, PI4KB, PIGA, PIGB, PIGC, PIGF, PIGG, PIGH, PIGK, PIGL, PIGM, PIGN, PIGO, PIGP, PIGQ, PIGS, PIGT, PIGU, PIGV, PIGW, PIGX, PIGY, PIGZ, PIK3C2A, PIK3C2B, PIK3C2G, PIK3C3, PIK3CA, PIK3CB, PIK3CD, PIK3CG, PIK3R1, PIK3R3, PIK3R4, PIKFYVE, PIP4K2A, PIP4K2B, PIP4K2C, PIP5K1A, PIP5K1B, PIP5K1C, PIP5KL1, PISD, PITPNM1, PITPNM2, PITPNM3, PLA2G15, PLA2G4A, PLA2G4C, PLCE1, PLCG2, PLD1, PLD2, PLSCR1, PNPLA2, PNPLA3, PTDSS1, PTDSS2, PTEN, PTPMT1, PTPRQ, SACM1L, SELENOI, SH3GLB1, SH3YL1, SLC30A5, SLC44A1, SLC44A2, SLC44A3, SLC44A4, SLC44A5, SMG1, SYNJ1, SYNJ2, TAMM41, TMEM150A, TMEM68, TPTE2, TTC7A, TTC7B, UVRAG, VAC14

Column: 41598_2025_32503_MOESM3_ESM.xlsx-GO_gene_list-Unnamed_1
Genes (207): ABHD3, ABHD4, ABHD5, ABHD8, ACP6, ACSL1, AGMO, AGPAT1, AGPAT2, AGPAT3, AGPAT4, AGPAT5, AJUBA, ALOX15, APOA1, APOA2, ATG14, ATM, AWAT2, BECN1, BMX, BPNT1, BPNT2, CDIPT, CDS1, CDS2, CEPT1, CHAT, CHKA, CHKB, CHPT1, CLN3, CRLS1, CWH43, DAGLA, DAGLB, DGAT1, DGAT2, DGAT2L6, DGKA, DGKB, DGKD, DGKE, DGKG, DGKH, DGKI, DGKK, DGKQ, DGKZ, DPM1, DPM2, DPM3, EFR3A, EFR3B, ETNK1, ETNK2, FABP5, FAR1, FIG4, GK, GNPAT, GPAA1, GPAT2, GPAT3, GPAT4, HDHD5, HYCC1, HYCC2, IMPA1, IMPA2, INPP1, INPP4A, INPP4B, INPP5D, INPP5E, INPP5F, INPP5J, INPP5K, INPPL1, IP6K1, IP6K2, IP6K3, ITPKA, ITPKB, ITPKC, LCAT, LCLAT1, LIPH, LIPI, LPCAT1, LPCAT2, LPCAT3, LPCAT4, LPGAT1, LPIN1, LPIN2, LPIN3, MBOAT7, MFSD2A, MOGAT1, MOGAT2, MOGAT3, MPPE1, MTM1, MTMR1, MTMR14, MTMR2, MTMR3, MTMR4, MTMR6, MTMR7, OCRL, PCK1, PCK2, PCYT1A, PCYT1B, PCYT2, PEMT, PGAP1, PGAP2, PGAP3, PGAP4, PGS1, PI4K2A, PI4K2B, PI4KA, PI4KB, PIGA, PIGB, PIGC, PIGF, PIGG, PIGH, PIGK, PIGL, PIGM, PIGN, PIGO, PIGP, PIGQ, PIGS, PIGT, PIGU, PIGV, PIGW, PIGX, PIGY, PIGZ, PIK3C2A, PIK3C2B, PIK3C2G, PIK3C3, PIK3CA, PIK3CB, PIK3CD, PIK3CG, PIK3R1, PIK3R3, PIK3R4, PIKFYVE, PIP4K2A, PIP4K2B, PIP4K2C, PIP5K1A, PIP5K1B, PIP5K1C, PIP5KL1, PISD, PITPNM1, PITPNM2, PITPNM3, PLA2G15, PLA2G4A, PLA2G4C, PLCE1, PLCG2, PLD1, PLD2, PLSCR1, PNPLA2, PNPLA3, PTDSS1, PTDSS2, PTEN, PTPMT1, PTPRQ, SACM1L, SELENOI, SH3GLB1, SH3YL1, SLC30A5, SLC44A1, SLC44A2, SLC44A3, SLC44A4, SLC44A5, SMG1, SYNJ1, SYNJ2, TAMM41, TMEM150A, TMEM68, TPTE2, TTC7A, TTC7B, UVRAG, VAC14
